Paper: PMC11697786
Gene lists read by software from the paper's tables and supplementary files (Rummagene). Names were converted to human gene symbols, whatever the organism studied; row order is not kept.

Column: main.nxml-Table_2-Gene
Genes (8): CMTM6 DHODH EMG1 GAPDH NOP56 PPAT UMPS WDR43
